Paper: PMC4488690
Gene lists read by software from the paper's tables and supplementary files (Rummagene). Names were converted to human gene symbols, whatever the organism studied; row order is not kept.

Column: toxins-07-02071.pdf-5-Unnamed_0
Genes (14): TJP1, CLDN2, CLDN3, IL10, CLDN4, PTGS2, CLDN1, HMOX2, TLR4, OCLN, CLDN5, HPRT1, HMOX1, ABCB1
